Source: Rummagene, which extracts columns of genes from supplementary tables. Genes are given as human symbols even where the study used another organism, and not in the table's order.

Genes (16): SLC68A1, GNAQ, ATP13A2, MC1R, HFM1, ZSCAN29, ALKBH8, TLE2, SLC25A34, UFL1, FILIP1L, KRR1, LTB4R, IL20RA, CNNM2, BLTP3A
Column: nihpp-2023.01.31.23285251v2.nxml--Gene
Caption: gene expression using BrainMeta project data in global, anterior, and posterior brain arterial diameter (**Table 4**)  Top 10 Co-localization of brain arterial diameter GWAS and eQTL associationsCNNM2AL356608.1ALKBH8MST1LZSCAN29UFL1OXCT2P1ATP13A2TLE2ESPNPHFM1SLC25A34UHRF1BP1GNAQAC048341.1AC112484.1IL20RAMFSD13AFILIP1LLTB4RAFG3L1PKRR1LINC02347AC007368.1MC1RNDUFA5P6

Paper: PMC9915818
